Paper: PMC10910050
Source: Rummagene, which extracts columns of genes from supplementary tables. Genes are given as human symbols even where the study used another organism, and not in the table's order.

Column: Table_3.xlsx-degs-Table_S3_Differentially_expressed_ERS_genes_between_tumor_and_normal_tissues
Genes (243): TMED2 AGER TLR9 CACNB4 CES1 SGK1 ARL6IP1 CREB3L1 DMD PIK3R1 SRPRB DERL3 XBP1 LRRK2 TXNIP MATN1 IGF2BP2 IFNG RPN2 TMCO1 MMP9 HM13 GAPDH MANF ERP27 MAPK10 TMEM33 LGI4 RYR3 ALOX15 SLC6A4 BDNF AGR2 NPY COL2A1 CTSD ESR1 PLN CREBRF FN1 DSG3 PPARG ADIPOQ SEC23B APOB SFTPC FOXO1 TRIB3 GATA1 SCAMP5 EIF2AK1 RUNX2 MYH6 PPARGC1A CLGN PTGS2 FKBP5 RECK IL6 SSR2 HP SEC31B C9orf72 LPIN1 APOA4 DHCR7 PSMA5 HYOU1 POMC TF ELN COL1A2 CDK5 CALR3 BAK1 MAP3K5 CDK1 TRDN PRKCA DNAH8 MYOC CNGA3 JUN SPP1 ITIH4 CXCR4 CAT C1R PRDX1 MYH7 NLRP1 PDIA3 FOXRED2 FBXO6 CACNA1S KDR FOS MPO JPH1 KRT14 JUP CISD2 KCNJ11 TTN TRPC1 CAV3 CASQ2 TTR AGTR1 ARSH KCNE1 PRL PLA2G6 CRP COMP GBA1 ADAMTSL1 HSPA1B RPN1 CANT1 SOD2 GPT TLR4 SCN5A BGLAP GABARAPL1 PRKAA1 LMAN2 COPA PPP1CA ALB PCSK9 NOS3 SCN4A RNF186 LPL CYP1A2 CRYAB PDIA2 COL10A1 PKD2 TXN GFAP PPP1R15A ACAN SERPINA1 GPR37 DAB2IP HSD11B1 BRCA1 EGFR GCG GJB2 EGR1 ADRB2 CYBB DCN DES NR3C1 ANK2 AGR3 MATN3 FGFR3 CCND1 IL1B JPH4 NGF SCN2A SERPINA3 CFTR ATF3 PKD1 OXT ACTC1 KCNH2 SET RSAD2 ERN2 HSPA4 GSR INS CD36 STIP1 CDH2 CYP1A1 IGF1 CASP12 UGGT1 C1S BBC3 GPER1 TNF COL9A1 PPARA TNFSF11 MYC CALHM1 LEP WNT1 PARP1 PTGIS EDN1 HSPH1 CAV1 JPH2 SLC2A1 RYR2 VWF CCR6 FASLG NR3C2 DHCR24 VIM HSPA8 AVP PDIA4 NHLRC1 BSCL2 PON1 F8 EBP SNCA P4HB TMED9 TTPA NPPB CLCN1 COL1A1 ALG1 CDKN3 CALR NOS1 CKAP4 FABP1 ELANE BMP2 DSP MGST1 TCF7L2 TERT CYP2E1 CD40 ERMP1
